Paper: PMC12101012
Gene lists read by software from the paper's tables and supplementary files (Rummagene). Names were converted to human gene symbols, whatever the organism studied; row order is not kept.

Column: 13059_2025_3617_MOESM3_ESM.xlsx-02Consistent_region_and_genes-CALML6
Genes (602): TMEM179B, CSNK2B, ZNF771, RNF123, MRPS18B, ZNF382, UHRF1, TRIM40, ZNF568, NEU1, FRMD8, RANGRF, SLC25A11, DDX39B, ITGAD, TMEM102, RASIP1, DOC2A, LRRN4CL, CCHCR1, CAMKV, TULP2, TP53, FKBPL, TMEM89, TREX1, ORAI3, RBM6, TBX6, TMEM95, DCST1, MSH5, MAP2K2, SLC25A35, GPC2, HCN3, LY6G5B, SHBG, OTUD7B, CAMTA2, HES4, ACAP3, AP4M1, SEMA3F, MUS81, HNRNPUL2, PHKG2, FBRS, NOC2L, RNF222, BNIPL, TMEM223, GYS1, THBS3, CCDC51, NME6, SAPCD1, CNPY4, TRIM46, BCL6B, RAC1, FEM1A, WDR6, PRKCZ, SPINK8, TBC1D10B, PLIN3, BCAT2, HSPA1A, ALDH16A1, ENSA, MTMR11, DLG4, PRR14, BOLA2B, GJC3, EIF4A1, EFEMP2, SLC25A45, SACK1E, ZKSCAN1, ZNF260, RHOA, ZBTB7A, MON1A, ARRDC5, FCGRT, DHDH, SLC16A11, LYL1, SCAMP3, WHR1, STX5, ANP32E, NUP88, AZGP1, NELFE, PLIN4, NEURL4, FGF21, PRUNE1, ZNF853, CLK2, MCM7, ZNF3, ENTREP3, LY6G6F, LAMTOR4, ZNF689, RPL18, RPL26, VKORC1, LTA, CCNL2, CELSR3, PUSL1, GCDH, WDR62, ACAP1, TNFRSF18, ALOXE3, TMEM219, KIF1C, PPP1R15A, ODF4, CORO1A, MPDU1, TRIM31, PLEKHA4, APH1A, MST1R, WDR74, ARHGEF15, AGRN, CHRNE, ANXA9, ZNF527, HDGFL2, HORMAD1, CTSS, CFAP119, TIPE1, LTBP3, BCKDK, TTC9C, TNF, YJU2, SLC38A3, SDF4, RNF40, RABEP1, TNFSF13, SLC50A1, CHRM1, EFNA4, KCTD11, RAD23A, NDEL1, NICN1, ELP5, USP19, MAPK3, STAP2, SULT2B1, SYCE2, IP6K2, PRSS8, SENP3, PTH2, ZFP3, AIF1, YPEL3, IFRD2, CCDC71, KDM4B, VAMP2, MUC1, CTDNEP1, ZNF529, OVOL1, SFTA2, RNASEH2C, TIGD3, YBX2, FXR2, KDELR2, CLIP3, SLC35G6, FLOT1, CFB, GABRD, CLDN7, GADD45GIP1, NCR3, SETDB1, ZBTB17, CACNA1A, MAP4, CD68, NLGN2, AMT, BSN, PFN1, UCN2, MPND, ISG15, ABHD16A, TUSC2, TCTA, PPFIA3, STX10, TRMT1, SLC25A20, ZNF629, DCTPP1, BOLA1, FLT3LG, ZNF567, RNF227, TMIGD2, QPRT, UBA7, PKLR, IMPDH2, TCF19, ALDOA, CD2BP2, DAP3, MUCL3, CDC42SE1, SLC3A2, SHD, GTF2H4, NXF1, MOG, CDHR4, NUPR1, ZNF646, DALRD3, RCN3, B3GALT6, MAZ, APOBR, PIAS4, SCYL1, SV2A, CLIC1, PPP1R18, CA14, EHMT2, KRABD2, PELP1, KCTD13, PMVK, ENO3, AGPAT1, EIF5A, SCNN1D, MBLAC1, MINDY1, PSORS1C2, ABCF1, SOX15, SLC17A7, CXCL16, SEPHS2, AGER, LTB, VMO1, GNG3, SLX1A, PMS2, HIRIP3, PSMB6, ZMYND10, GNB1, CDC25A, DXO, HYAL1, LY6G5C, SGF29, AGFG2, DDR1, ZNF793, LSM2, EIF2AK1, QRICH1, MSTO1, CHRNB1, TRIM10, GPANK1, DAGLB, CKS1B, CFAP74, OVOL3, EFNB3, GPX1, ZG16, SIPA1, AURKB, GDPD3, ZNF565, SHC1, P4HTM, DHX16, PERM1, VWA1, C2, MIB2, PRSS36, ZNF668, SSU72, MPIG6B, RELA, GOLPH3L, MYL11, TEAD2, KLF1, GNL1, IL27, PPP1R10, ZNF570, TNK1, NPRL2, SHISA5, EGFL8, MCCD1, PPP1R35, SLC44A4, RBAK, FARSA, CTSW, TMEM278, MTX1, NUCB1, VPS45, PFAS, TAS1R3, MRPS21, TBCB, GPS2, SEMA6B, INO80E, USP42, PFKFB4, SPEN, FBXL19, HYAL2, ADAMTSL4, KLHDC8B, NADK, KCNK7, LRG1, ITGAL, APEH, PBX2, POLR2A, SPAG7, NYAP1, VWA7, MST1, NFIX, CHAF1A, PLSCR3, FNDC10, CTSK, TAOK2, MAST1, DBP, NCKIPSD, CALR, EFNA1, HSD3B7, MCL1, AIMP2, TRIM4, RNF39, ASGR2, RPRD2, FDPS, BAX, CA11, EFNA3, THAP8, BSCL2, TSC22D4, DVL1, C1QTNF12, EHBP1L1, BAG6, LHB, SPACA4, EBI3, TMEM240, DCST2, TNXB, LST1, POU5F1, PVRIG, ALOX12B, PRRC2A, MXRA8, KAT8, TTLL10, CDSN, RNF167, PPP1R11, KIF22, SMARCC1, LY6G6C, ZFP57, NOTCH4, ATF6B, CTF1, ATP1B2, MINK1, SAT2, DNAH2, DHX30, CDIPT, SAMD11, KCNA7, FUT2, DKKL1, GNAI2, RPL13A, STX4, POLR2I, BORCS6, SNRNP70, MRPL20, DNASE2, KRTCAP2, ASH1L, SETD1A, FAM89B, NAA80, APOM, AP5B1, TRIM72, FUS, PLEKHO1, TAF6, TMEM265, FGF11, ANKRD65, PPP4C, NAA38, ARRB2, SF3B4, ZCWPW1, ZMYND15, ALOX15, PAGR1, FUT1, ZNF461, PRRT1, PRSS53, PLXNB1, POLR2G, ADAM15, UBE2J2, RPP21, CIART, DPP9, MDC1, ZNF48, UBXN1, SH3GL1, VARS2, TMEM52, ALOX12, INTS11, KDM6B, RBM5, HES7, TRIM15, TARS2, CLN3, DVL2, ZBTB3, GLTPD2, ZBTB7B, PCNX3, HRC, SLC2A4, DAG1, GAL3ST4, NTF4, RPS11, NFKBIL1, HSD17B14, NTN5, TRPM4, LIN7B, PILRA, PLIN5, HYAL3, ITGAX, WRAP53, ASPHD1, PRRT2, SIRT6, RASSF1, LSMEM2, TICAM1, ZNF316, DPM3, ZSCAN21, PBXIP1, SLC26A6, ANKRD24, IER2, RNF5, SPN, KLHL17, RNF223, TMEM256, MYDGF, BCL7C, USP4, ARIH2, PHF23, TNFRSF4, ZNF12, SEMA3B, TMEM88, ATAT1, MED11, RPAIN, ZNF829, FSD1, ZNF146, UBXN6, FTL, MAMSTR, GNAT1, KAT5, SLC22A8, RUSC1, ZBTB12, PRKAR2A, ECM1, CERS2, CTC1, NRM, TM4SF5, GMPPB, IZUMO1, TMEM107, SPEM2, GFY, GP1BA, CAPNS1, IER3, CREB3L3, CYTH3, TUBB, DDAH2, STX1B, CD37, CNTROB, PPT2, ARNT, NACC1, ZDHHC4, MEPCE, MAP3K11, SPHK2, KCNAB3, COL7A1, NDUFAF3, COPS6, TAF6L, INCA1, IP6K1, GABPB2, ZNF768, ITGAM, SPEM1, GBA1, PRPF3, PER1, SLC6A16, CHD3, STAG3, RNASEK, ACADVL, GON4L, FLAD1, PLD2, TRAPPC1, ZBTB4, GUCY2D, ATP6V1G2, PRR3, MLLT11, CFL1, RUVBL2, SEZ6L2, AURKAIP1, PIH1D1

Column: 13059_2025_3617_MOESM10_ESM.xlsx-consistent_genes15-Gene
Genes (15): BTBD3, ARSI, FLNB, GCM1, KCNQ5, RAB37, SLC39A2, TNFRSF13C, SPIC, CERKL, TMEM139, SFXN1, PRDM16, P2RY8, MARCO

Column: 13059_2025_3617_MOESM12_ESM.xlsx-GE-To; 13059_2025_3617_MOESM12_ESM.xlsx-GE-To_1
Genes (36): IL21R, PLCXD3, XCR1, BLK, NKX2-3, SLC9A5, CCR7, ZNF831, KCNQ5, CTXN3, GPRC5A, CST7, CLNK, ADGRG5, FCMR, TLX1, TMEM139, SLC39A2, MAPK4, GABBR2, SLC4A5, FCRL3, GDPD2, CD22, LRRC18, AMZ1, SPIC, TRIM71, PAGE4, GCGR, ACOT11, GCM1, TMEM171, DLX6, CD180, CERKL

Column: 13059_2025_3617_MOESM12_ESM.xlsx-DB-To; 13059_2025_3617_MOESM12_ESM.xlsx-DB-To_1
Genes (72): INO80D, TPP2, ARID1B, NDUFS4, AGO4, LRRC8C, U2AF1L4, B4GAT1, ZBTB38, RPRD2, CNST, RCOR3, PRICKLE2, SHLD1, UBR3, RERE, TSC22D1, CCDC77, PIGN, TRAPPC8, KRAS, KNL1, SRBD1, CCDC15, CMSS1, FBXL20, GPATCH2L, TTBK2, SLC31A1, CUL2, KDM7A, OGDH, VPS50, LRSAM1, CNOT6, FXR1, MTR, GLS, BABAM2, DYM, SACM1L, FILIP1L, TEX2, TM9SF3, LZTS1, DHX57, EHD4, SIL1, NLRP3, CLPB, KPNA3, PJA2, UTP18, FKBPL, CMTM8, MGA, NRDC, VPS8, SIK3, FBXW4, CORO2A, LRRFIP2, NAA35, NCK1, STX8, EPG5, BDH1, MCPH1, WNT5B, MRPL1, MRPS34, KMT2E

Column: 13059_2025_3617_MOESM12_ESM.xlsx-DP-To; 13059_2025_3617_MOESM12_ESM.xlsx-DP-To_1
Genes (5): IGFLR1, NME3, STMN1, ATF6B, BRMS1

Column: 13059_2025_3617_MOESM12_ESM.xlsx-RB-To; 13059_2025_3617_MOESM12_ESM.xlsx-RB-To_1
Genes (59): GCM1, SIRT7, BTK, NTF3, GPR174, TNFRSF13C, CERKL, MICU1, TUBB1, RAD17, RGS19, ZDHHC17, SEMA4D, ARAP2, TRAF3IP3, GFI1, NFKB1, NAV2, PSMB8, FCER1G, ITSN2, FYB1, SYNGR2, ARSI, RHOH, RARA, GMFG, TMEM203, VSIG10, NARF, CCBE1, ZNF582, PLCB2, PIK3AP1, KRIT1, MARCO, SLC39A2, DGKQ, SFXN1, STAT5B, ZBTB8A, RAB37, CLIC5, MMP19, PFDN6, GPBAR1, PARP14, DES, PLN, ASPN, PTN, SH2D2A, CD300LF, HPS4, CLDN4, SPIC, SYK, GEM, APOA1

Column: 13059_2025_3617_MOESM12_ESM.xlsx-RP-To; 13059_2025_3617_MOESM12_ESM.xlsx-RP-To_1
Genes (11): LMOD1, DIXDC1, RGS2, SELL, RAB21, DNLZ, C1QB, SLC15A3, MARVELD2, HMOX1, PLEKHO2

Column: 13059_2025_3617_MOESM15_ESM.xlsx-Regular_DNAm_RNAe-GeneID
Genes (726): CLBA1, CES4A, SLC2A6, TUBB3, MMP7, OSM, TLX2, TRIM17, UCP3, FZD2, GGT7, ESRRB, GPR84, NCF4, ZNF668, MMP25, CACNA1S, TAT, EXD3, TNNC2, ST6GAL2, PLD4, FAM181B, TMEM121, PPP1R3A, KCTD17, ABTB3, P2RY10, PLEK, FZD9, PRSS22, LRRC25, ITGA8, LIPH, MEGF6, TRUB1, MYLK2, MAGEE2, CD101, SLX1A, SYNE4, BMX, F2RL3, LINGO4, CEACAM19, CD72, RIMS3, SUSD1, GLRB, HTR7, TMEM61, HPX, CKMT1A, UBASH3B, NCKIPSD, EVA1A, ITIH2, DOK3, CIMAP1B, AOAH, FOXI1, COX6A2, STK36, CLDN23, GUCY2D, NOC4L, TNNI1, ZNF579, NOXA1, ZBTB42, SLCO4C1, LPXN, RGS14, NLE1, RNF122, ELF3, EGFL8, PLEKHS1, TMEM74B, ARID3B, TSPOAP1, ZNF829, PLCXD1, CHI3L2, APLN, ETV2, RGS18, TMUB1, MORN1, PLK3, FHL3, GNMT, CLEC6A, CDH26, KCNA5, TMEM229B, TARS3, AGER, CFAP144, ACTN2, MAPK4, MYCL, RPP21, CCL3, SLPI, MAB21L3, MPO, BRD3OS, TELO2, IL15RA, WFDC3, ENO4, MS4A13, HDHD5, LDB3, SEMA6B, EEF1A2, HES6, SLC25A42, RHPN1, TEX12, ANO9, MANEAL, NTS, SLC28A1, TEPSIN, SIT1, RGS19, SLC16A6, EDIL3, PTPRT, STK32C, RIIAD1, SLAMF8, MUC16, TNFRSF11A, IL20RA, ARL11, PF4, CXCR1, SLC16A10, TRAPPC6A, PLAAT1, SPINK6, STUM, XKR8, FANK1, WFDC2, NIBAN3, ISG20, MYL11, HHATL, E2F2, KBTBD6, PPP1R3D, JPH2, ADM2, CST7, MFSD6L, ACTG2, LRP3, TFF1, LYPD6B, ZNF584, MYH1, PPCDC, AIFM3, MAPK12, ZBTB12, LIPG, GSDMC, PKP3, TNF, OVCA2, SPAG8, S100A5, PLPPR4, RIMKLA, CHAC1, CD300A, RAMP1, CLIC3, FBXL18, TLDC2, C4BPA, LMOD2, BCL2L15, EAF2, OOSP2, MYCN, XCL1, FUT7, RAPGEFL1, NEB, IL18BP, FDCSP, OLR1, DLK2, GOLGA7B, FUT1, FCAR, MARVELD3, KRT6C, CGAS, CLDN11, SMPDL3B, ILDR2, CD1E, NRTN, BRAT1, TMEM158, SMIM5, OVOL1, FAM229A, KIF9, CCDC159, HCST, CAPN15, SUSD2, FUT6, P2RY11, TXLNB, SMPX, SLC7A4, MAPK11, SIRT6, TAFA5, SPSB2, SH2D1A, GZMM, CXCL8, GLDN, HSH2D, GJB3, MARCO, NRAP, TM4SF5, MCEMP1, KCNJ15, PDCD1, GPR35, MX2, CTH, RGS20, TTYH2, TMEM102, KRT6B, P2RY2, CA9, C6, ALX3, SLCO4A1, MROH2B, FADS6, RBBP8NL, MYOT, IGFALS, TMEM210, PIK3R5, SNAPC2, FIGNL2, FAM110A, AQP9, FAAP100, HNF4G, SLC25A48, MT1A, CD1A, FRAT1, PYGM, HS3ST6, NHLRC1, GBGT1, CHRNE, DHX58, GRIFIN, CFAP184, UNC13D, C2CD4D, SERPINA11, CCNJL, TNFRSF17, CD180, NPY1R, NXPE2, TMEM139, CNKSR1, POU4F2, ZMAT4, SHISAL1, TSPAN32, SLC27A4, ZBP1, SLC2A10, SNPH, SNORC, PTRH1, RPL3L, ICOS, RAB37, DHRS9, MYOM2, ODAM, RIN1, CPZ, CCR3, SLC44A4, NXPH3, PHYHIPL, TP73, MORN3, ESPNL, IL3RA, KCNIP1, WNT6, IZUMO4, SH3BP2, KLHDC9, KMT5C, ASPHD2, TMC5, FAM124B, CD38, AMPD3, SYNDIG1, TTC9B, SLC38A11, XKR6, NRG2, TLR10, BEST3, PKMYT1, CRIP3, PTPRO, KLHL41, CD7, GNAZ, CCR6, SMTNL1, ZNF213, TMEM184A, KRABD3, XCL2, FOXS1, ASF1B, TSSK2, ANKRD37, MCOLN2, BPIFB1, SPAG16, MYL6B, STC2, MB, MXD3, MYL2, S1PR4, NLRC3, SACK1G, CYP4F2, RETN, ACTN3, SAPCD2, DNAJB5, CLEC4G, PABPC1L, SH2D2A, CORO7, RTN2, MYH2, NCF1, GRTP1, SIRPB2, CRACR2A, ITGAX, HSD17B14, SERPINB2, UPP1, EPOP, SYT8, MAP3K7CL, SNX20, LRRC39, CLEC4A, FAM221A, CD6, TREM1, KCNN4, SAPCD1, VSTM1, SPEG, ADGRF1, CRYBG2, ASCL2, CDA, NEURL1, NLRC4, TBC1D10C, ADCK1, KLRF2, IL10, BATF, SRL, CHRM3, FGF23, PAK6, EXOC3L4, IMP3, CRYBA4, PIK3C2G, SLC5A5, BHLHA15, DUSP26, TSPAN19, MYBPC1, RNF208, BST1, NLRP1, FUZ, LMO1, MSC, ZPBP, SS18L1, LYPD5, CAPN14, CCDC88B, TMEM171, SLN, SLC30A2, SLC15A3, CD207, PIP, FA2H, SLC45A4, PRR5, FCAMR, SIRPB1, RDH12, INPP5E, ADORA2A, FBXL22, CRYBB1, SFTPC, IL21R, ABRA, SOCS3, SOWAHA, ADGRE3, RASSF7, PLK5, B3GNT8, ARID5A, SLC25A19, CYP2J2, FRAT2, CAPN3, FASTKD3, B9D2, PANX2, RNASE2, KDF1, CXCR2, CXCL11, NXNL2, SCNN1G, ACRBP, TMOD4, SHROOM1, BMP3, ADM5, DNAJC6, CH25H, BDKRB2, FBXO36, AMBN, OSGIN1, ROM1, DUSP2, LCNL1, FBXL6, PARP10, RUNDC3A, NMRK2, KCNF1, BPIFA1, STATH, SYT17, CXCL2, EXOC3L2, FLT3, TCN1, TNNC1, NPL, ABCB9, SLC35E4, HP, ADRA2A, COMTD1, KRT75, CALB1, GJB5, ACTA1, PLA2G3, GGT6, ADAMTSL2, DACT2, SLC17A9, NPBWR1, USP44, CCDC196, SLC7A11, LGI2, TREML2, MSMB, PTPN7, FDXACB1, DND1, OSCAR, ASB9, ORAI2, GPR39, ZNF319, SFTPA1, RAP1GAP2, TNNI2, IL1R2, TMEM187, VPS9D1, DIPK1B, CLDN10, NTRK3, CCDC184, TMEM177, NAPSA, CALML5, INSC, FOXA3, SERHL2, PCP2, CXCL5, SPATA3, METRN, MAD2L1BP, ZBTB45, ZC3H12D, CTNNA3, CADM4, FBXW9, SOWAHD, PIH1D2, ADAMTS8, LMAN1L, SPIRE2, MSLN, PGLYRP2, B4GALNT4, SLC12A8, POU2AF1, CCDC60, SPTB, PROKR1, SH2D1B, MYL4, TEKT2, MYH7, LRRC61, MYL5, LPAR2, TRPV3, AVPR2, ZNF114, SYT15, MUC20, SPATA2L, LRRC8E, GPR141, CRYGS, ENHO, VILL, FMO1, CYP24A1, ESRRG, MUTYH, C1RL, HR, DUSP5, CA3, IRF7, CLEC4E, MT1E, DHRS13, PPP1R27, CECR2, RFESD, FZD10, CD8B, MYO1G, RNF183, HOXD9, LIPT2, SLC13A5, MMP11, HPSE, RIMS1, NAT14, SAMD11, ZBTB32, LRG1, PIM2, MCTP2, DEGS2, TGFBR3L, BATF2, MAP1S, CCL20, HGFAC, SMAD6, TRIM63, SLC26A1, SPINK4, CLEC5A, SH2D4A, IL1B, NUDT8, MYOZ1, TMEM233, SEC14L4, GRIK4, ADAM8, PDZK1IP1, BIK, KNG1, NAIP, RASSF10, SHISAL2B, KLHL3, PEBP4, CP, ANKRD1, M1AP, TXK, TMEM54, RASAL3, GRAMD2A, IL18RAP, SLC33A2, FBXO16, ZNHIT2, PVRIG, LMO3, CD1B, KLHL40, TNIP3, ENKD1, SDS, LIMK1, PCDHB11, CCDC157, ASIC3, SDCBP2, CYSLTR2, MYL1, LPO, TOR4A, CRTAC1, TEDC2, GAD2, MAMLD1, MROH6, P2RY6, ATG4D, YDJC, TNFSF13B, TNFRSF6B, LYPD3, CCL4, SCARF2, TNFRSF18, RND2, HK3, NOS1, HYAL3, RELT, NPTXR, TARM1, TFEB, SPDEF, TFF3, IL17REL, STARD10, PNLDC1, CD300LF, REPS2, CTU1, SAA2, CYSRT1, GRHL3, CD19, HPDL, DACT3, GAPDHS, IL1RN, STRA6, CFTR, GPRIN2, SERPINF2, PLPPR1, LIF, DERL3, SLC19A1, CDH16, ST6GALNAC5, AP5B1, GPR132, HCK, SCNN1A, ENAM, BLK, NKPD1, CD69, ACOD1, PRF1, RPUSD1, ESM1, SOWAHB, CNGA3, CKM

Column: 13059_2025_3617_MOESM16_ESM.xlsx-01Cis_gene_cattle_NP_Preg_netwo-Gene
Genes (139): KLHDC3, UBXN2B, FBXL12, MIER1, UPF2, BAAT, MAPK11, CHSY3, TMEM171, GSDMD, CNMD, PTPN14, PIK3C3, MRPL9, CAPN15, CDC42BPA, ARPC1B, SUSD2, CPED1, RDH14, PODXL, MTCL1, SOBP, MYEF2, GSTA4, TRIM44, ACTA1, TNRC18, ATP13A4, GLIS3, ATP6V0A1, ABI3BP, IRX1, TMEM121, LGI4, CCDC146, LMO1, ARNT, PPP1R3D, ABCB6, ELOA, SGCD, ABCG2, SETX, UBXN7, SFRP5, MZB1, HSD17B4, ZEB2, TCOF1, PLXND1, TUBGCP5, CD38, AQR, RAB13, ASGR2, SORCS2, TDRD3, RAB18, TATDN3, ADGRF5, RASA1, CWF19L2, ADGRD1, KRCC1, USP25, PPP2R1A, SYNDIG1, EIF3K, MAPK9, DENND5A, SLC27A3, AGER, PYCR1, CLSTN3, LLGL2, CPA3, HEG1, CAVIN2, ACAP2, EAF2, SLC6A2, HLTF, CCDC62, NUDT9, ADAMTS16, METRN, DAB1, PTPDC1, ULK2, SPSB3, DNAJC12, TFF3, RRAD, RNF103, B4GALNT4, TUBB1, SLX1A, TP53BP1, WDFY3, PREX2, TENT5C, CA3, TNFRSF6B, LENG9, SEC63, ZNF385D, GRTP1, EFNA2, TEDC2, UBE4A, ABCC1, NEMF, GREM1, PLIN2, MYL5, GRIK4, HCAR1, GJA9, LLGL1, CTU1, CXCL11, SLC12A6, ZSWIM5, TMEM64, SPIRE2, CCDC191, ATAD2B, FBXL6, IL17D, FAM177A1, FOXJ3, PBX3, BRD3OS, FFAR4, ETAA1, SMOC1, POLR3K, TMEM184A

Column: 13059_2025_3617_MOESM16_ESM.xlsx-Deviation_10-Gene
Genes (38): ACAP2, RASA1, DENND5A, PTPN14, CDC42BPA, PLXND1, GSTA4, CAVIN2, MAPK9, CPED1, PODXL, UPF2, TP53BP1, IL17D, SEC63, ETAA1, HEG1, USP25, ZEB2, MIER1, HSD17B4, FOXJ3, SETX, ATP6V0A1, NEMF, CWF19L2, PREX2, SMOC1, ELOA, TRIM44, ADGRF5, GREM1, ABI3BP, KRCC1, ARNT, UBE4A, FAM177A1, RAB13

Column: 13059_2025_3617_MOESM18_ESM.xlsx-62gene-Gene
Genes (60): TET3, YTHDF2, METTL2A, TET2, METTL23, NSUN3, DNMT1, YTHDC2, METTL5, METTL27, FTSJ1, METTL3, METTL6, METTL16, DNMT3A, METTL26, CMTR1, METTL24, HEMK1, NTMT1, FTSJ3, ALKBH6, NTMT2, DMAP1, ALKBH2, METTL22, ALKBH7, METTL1, YTHDC1, METTL15, NSUN6, METTL14, NSUN4, NSUN5, TMT1A, METTL18, HEMK2, METTL8, METTL9, ALKBH3, ALKBH1, METTL21A, METTL17, ALKBH4, DPY30, METTL25, HNMT, TMT1B, YTHDF3, DNMT3L, METTL13, METTL4, NSUN7, TET1, YTHDF1, NSUN2, DNMT3B, METTL21C, ALKBH8, ALKBH5
